Source: Rummagene, which extracts columns of genes from supplementary tables. Genes are given as human symbols even where the study used another organism, and not in the table's order.

Genes (5): COMT, GRK5, KCNN1, LRRIQ3, OPRM1
Column: GEPI-49-0.nxml-Table_2-MGI_Persistent_Opioid_Use

Genes (16): BARHL2, FOXP2, FTO, FURIN, GMEB1, HS6ST3, NCAM1, NICN1, OPRM1, PDE4B, PLCL2, RABEPK, SEMA6D, SLC39A8, TMEM120A, TMPRSS5
Column: GEPI-49-0-s002.docx-2-Nearest_Gene

Genes (71): ABCB1, ABCC3, ANKK1, APBB2, ARRB2, BARHL2, BDNF, CCDC42, CDH8, CDKAL1, CNIH3, COMT, CREB1, CYP2B6, CYP2C19, DRD2, DRD4, FBXW4, FOXP2, FTO, FURIN, GABRG2, GAL, GMEB1, GRK5, HHLA2, HS6ST3, HTR1B, KCNC1, KCNG2, KCNN1, KDM4A, LRRIQ3, MRS2, MYOCD, NCAM1, NCK2, NGF, NICN1, NNT, OPRD1, OPRK1, OPRL1, OPRM1, PARVA, PDE4B, PDYN, PENK, PITPNM3, PLCL2, PPP6C, PRL, RABEPK, RGMA, RIMS2, RIPOR1, RNF114, SCAI, SDCCAG8, SEMA6D, SLC39A8, SLC6A4, SOX4, TAOK3, TMEM120A, TMPRSS5, TNF, TSNARE1, TTC12, XIRP2, ZNF804A
Column: GEPI-49-0-s001.xlsx-Sheet1-Reported_Gene

Paper: PMC11664471
